Paper: PMC6609988
Source: Rummagene, which extracts columns of genes from supplementary tables. Genes are given as human symbols even where the study used another organism, and not in the table's order.

Column: DB181229SupplementaryData2.xlsx-S_table-4-Unnamed_3; DB181229SupplementaryData2.xlsx-S_table-4A-Unnamed_3; DB181229SupplementaryData2.xlsx-S_table-4B-Unnamed_3
Caption: Supplementary Tables
Genes (507): AASS ABCC3 ABCC9 ABRACL ACADS ACER3 ACP6 ACSM5 ACSS3 ADAM9 ADAMTS9 ADIPOQ AGA AIF1L AKAP11 AKR1C2 ALCAM ALDH1A3 ALDH1L1 ALDH6A1 ALOX5AP ANAPC16 ANKRD13C ANKRD26 ANXA11 APBB1IP APIP APLP2 APMAP APOB ARF4 ARHGEF10 ARL6IP1 ARRB1 ARRDC4 ASNSD1 ATG7 ATMIN ATP5F1A ATP5PF ATP6V0B ATP6V1B2 ATP7B ATPAF1 AUTS2 B4GALT5 BACE2 BAG4 BBLN BCAT2 BEND7 BFAR BKGD BOK BPHL BTNL9 C14orf180 C1orf52 C2 C3orf70 CALCRL CAMSAP1 CAPG CAPN7 CASQ2 CBR4 CCDC50 CCDC9B CCL13 CCN2 CCNB1IP1 CCND1 CCT8 CD33 CD68 CDC25B CDNF CDS2 CENPV CEPT1 CFAP68 CFH CHCHD10 CHEK2 CHKA CHPT1 CISD1 CITED2 CLDN23 CLEC10A CLEC4A CLIP3 CLYBL CNEP1R1 COA1 COA5 COL6A1 COL6A2 COL6A6 COMMD7 COQ5 COQ8A CORO2A COX14 CPVL CRELD2 CRIPT CRTAP CSF1R CSNK2A1 CTHRC1 CTNNAL1 CTSB CTSH CYB5A CYBA CYYR1 DAB2 DAPK1 DAPK2 DBP DCXR DDHD2 DDT DDX39A DDX59 DDX60L DHDDS DHPS DMAC2L DMRT2 DNAJC27 DOP1B DPT DPY19L2 DPY19L4 DSG2 EBF1 ECHDC2 ECHDC3 ECI2 EEF1D EEF1G EFEMP1 EFNA1 EGFLAM EIF3K EIF3L EIF3M ELP5 EPB41L4A ERCC8 ETFB EXOC7 FAM13A FAM171A1 FAM177A1 FAM184A FAM89A FAP FBXO17 FBXO28 FCER1A FCGBP FDFT1 FEZ1 FGF1 FGF12 FNBP1 FSTL1 FTH1 FUCA2 FXYD5 GAA GCSH GFPT1 GFRA2 GGCT GHITM GLCCI1 GLIPR1 GLIPR2 GLS GM2A GNG2 GNPDA1 GPC1 GPHN GPIHBP1 GPNMB GPR180 GRB14 GRN GRPEL1 GSDMB GSTO1 HAVCR2 HCLS1 HDDC2 HDHD5 HIBCH HIGD2A HLA-DOA HLA-DPA1 HLA-DPB1 HOXA5 HOXB2 HPS3 HSD11B1 HSD17B8 HSPB7 HSPB8 HSPD1 HTATIP2 HTR2B HYI ID2 IDH3B IFFO1 IFI16 IFTAP IL15 IL20RB INF2 ING1 IRAK3 IRS2 ISCU ISOC1 ITGAM ITIH5 KIAA0930 KLHL24 KYAT3 LACTB LACTB2 LAPTM5 LARP6 LEP LETMD1 LHCGR LIAS LILRB2 LILRB5 LIN52 LIPA LIPT1 LONRF1 LOX LRPPRC LTC4S LYVE1 LYZ MAF MAN2B2 MANBA MAPK10 MARCHF2 MBP MCCC1 MCL1 MCM6 MCTP1 MESP1 METTL22 MFSD12 MGMT MGP MICB MIF MLX MOCS1 MPC1 MPDZ MR1 MRPL21 MRPL32 MRPL44 MRPL58 MRPS33 MRPS9 MRS2 MS4A6A MTA3 MTMR10 MTSS1 MTUS1 MYD88 MYO10 MYO5A NAAA NABP1 NAGK NDUFA10 NDUFA6 NDUFB5 NEXN NIBAN2 NIPSNAP3B NMNAT3 NOA1 NOX4 NPR3 NUDT6 NUP133 OLFML3 ORMDL3 OSBPL11 OSBPL1A OTULINL P3H2 P4HA2 PALLD PAPSS1 PARP12 PARP4 PARVA PCBD1 PCDH7 PCK2 PCNA PCNX1 PCYT2 PDCD2 PDCD2L PDLIM1 PDP2 PEMT PERP PEX19 PEX7 PFN1 PHLDB1 PIGP PIM1 PLAC9 PLCG2 PLEK PLIN3 PLTP PLXNA1 PMM1 PPFIBP1 PPIE PPP1R14B PPP1R1B PPP3R1 PRCP PRELP PSMD1 PTPRF PTTG1IP RAB6B RAD21 RALB RAVER2 RBM18 RBMS2 RBMS3 RCOR3 RERE RGCC RGMB RGS19 RGS22 RIF1 RIMOC1 RIOK2 RNASE6 RND3 RNF10 RNH1 RPAIN RPL37A RPL9 RPRD2 RRAGD RSL24D1 S100A1 SCAPER SCARB2 SCRN2 SDHA SEC11A SEC23B SEC24B SEC24D SEC62 SEL1L3 SENP2 SERPINA3 SERPINE1 SETD6 SETD9 SH3BGRL3 SHMT1 SIRPA SIVA1 SKAP2 SLC15A4 SLC16A3 SLC16A7 SLC18B1 SLC25A23 SLC25A27 SLC25A38 SLC25A4 SLC29A3 SLC35G2 SLC36A1 SLC38A10 SLC38A2 SLC40A1 SLC43A3 SLC7A10 SLIT2 SMPD1 SMYD2 SNCG SNRNP27 SNRPB2 SNX10 SNX30 SPATA7 SPON2 SQOR SQSTM1 SRSF7 ST13 ST3GAL6 ST6GALNAC2 STAMBPL1 STAT6 STK24 STOX1 STX2 STXBP1 STXBP6 SUCLA2 SUCLG1 SUMF1 SUSD1 TAGLN2 TAPBPL TATDN1 TATDN3 TBC1D4 TCEA3 TCIRG1 TF THADA THNSL1 TIGAR TIGD5 TIMM21 TIMM29 TIMP2 TIMP4 TLR5 TM6SF1 TM7SF2 TMED9 TMEM135 TMEM165 TMEM45A TMEM88 TMEM98 TNFAIP6 TNS2 TOM1 TOMM20 TOMM22 TOMM7 TPD52L1 TPGS2 TRAF6 TRIM38 TRIM4 TRPT1 TRPV2 TSG101 TSHZ2 TSPAN13 TSTD1 TUSC1 UBE2E2 UPP1 VEGFA VLDLR VOPP1 VPS54 VWA8 WDR20 WDR86 WIPF1 YPEL5 YWHAH ZCCHC24 ZMAT3 ZNF17 ZNF280D ZNF395 ZNF415 ZNF664 ZNF766 ZNF770 ZNHIT3

Column: DB181229SupplementaryData2.xlsx-S_table-4-Unnamed_19; DB181229SupplementaryData2.xlsx-S_table-4-Unnamed_33; DB181229SupplementaryData2.xlsx-S_table-4A-Unnamed_17; DB181229SupplementaryData2.xlsx-S_table-4A-Unnamed_31; DB181229SupplementaryData2.xlsx-S_table-4B-Unnamed_19; and 1 more
Caption: Supplementary Tables
Genes (509): AASS ABCC3 ABCC9 ABRACL ACADS ACER3 ACP6 ACSM5 ACSS3 ADAM9 ADAMTS9 ADIPOQ AGA AIF1L AK4 AKAP11 AKR1C2 ALCAM ALDH1A3 ALDH1L1 ALDH6A1 ALOX5AP ANAPC16 ANKRD13C ANKRD26 ANXA11 APBB1IP APIP APLP2 APMAP APOB ARF4 ARHGEF10 ARL6IP1 ARRB1 ARRDC4 ASNSD1 ATG7 ATMIN ATP5F1A ATP5PF ATP6V0B ATP6V1B2 ATP7B ATPAF1 AUTS2 B4GALT5 BACE2 BAG4 BBLN BCAT2 BEND7 BFAR BKGD BOK BPHL BTNL9 C14orf180 C1orf52 C2 C3orf70 CALCRL CAMSAP1 CAPG CAPN7 CASQ2 CBR4 CCDC50 CCDC9B CCL13 CCN2 CCNB1IP1 CCND1 CCT8 CD33 CD68 CDC25B CDNF CDS2 CENPV CEPT1 CFAP68 CFH CHCHD10 CHEK2 CHKA CHPT1 CISD1 CITED2 CLDN23 CLEC10A CLEC4A CLIP3 CLYBL CNEP1R1 COA1 COA5 COL6A1 COL6A2 COL6A6 COMMD7 COQ5 COQ8A CORO2A COX14 CPVL CRELD2 CRIPT CRTAP CSF1R CSNK2A1 CTHRC1 CTNNAL1 CTSB CTSH CYB5A CYBA CYYR1 DAB2 DAPK1 DAPK2 DBP DCXR DDHD2 DDT DDX39A DDX59 DDX60L DHDDS DHPS DMAC2L DMRT2 DNAJC27 DOP1B DPT DPY19L2 DPY19L4 DSG2 EBF1 ECHDC2 ECHDC3 ECI2 EEF1D EEF1G EFEMP1 EFNA1 EGFLAM EIF3K EIF3L EIF3M ELP5 EPB41L4A ERCC8 ETFB EXOC7 FAM13A FAM171A1 FAM177A1 FAM184A FAM89A FAP FBXO17 FBXO28 FCER1A FCGBP FDFT1 FEZ1 FGF1 FGF12 FNBP1 FSTL1 FTH1 FUCA2 FXYD5 GAA GCSH GFPT1 GFRA2 GGCT GHITM GLCCI1 GLIPR1 GLIPR2 GLS GM2A GNG2 GNPDA1 GPC1 GPHN GPIHBP1 GPNMB GPR180 GRB14 GRN GRPEL1 GSDMB GSTO1 HAVCR2 HCLS1 HDDC2 HDHD5 HIBCH HIGD2A HLA-DOA HLA-DPA1 HLA-DPB1 HOXA5 HOXB2 HPS3 HSD11B1 HSD17B8 HSPB7 HSPB8 HSPD1 HTATIP2 HTR2B HYI ID2 IDH3B IFFO1 IFI16 IFTAP IL15 IL20RB INF2 ING1 IRAK3 IRS2 ISCU ISOC1 ITGAM ITIH5 KIAA0930 KLHL24 KYAT3 LACTB LACTB2 LAPTM5 LARP6 LEP LETMD1 LHCGR LIAS LILRB2 LILRB5 LIN52 LIPA LIPT1 LONRF1 LOX LRPPRC LTC4S LYVE1 LYZ MAF MAN2B2 MANBA MAPK10 MARCHF2 MBP MCCC1 MCL1 MCM6 MCTP1 MESP1 METTL22 MFSD12 MGMT MGP MICB MIF MLX MOCS1 MPC1 MPDZ MR1 MRPL21 MRPL32 MRPL44 MRPL58 MRPS33 MRPS9 MRS2 MS4A6A MTA3 MTMR10 MTSS1 MTUS1 MYD88 MYO10 MYO5A NAAA NABP1 NAGK NDUFA10 NDUFA6 NDUFB5 NEXN NIBAN2 NIPSNAP3B NMNAT3 NOA1 NOX4 NPR3 NUDT6 NUP133 OLFML3 ORMDL3 OSBPL11 OSBPL1A OTULINL P3H2 P4HA2 PALLD PAPSS1 PARP12 PARP4 PARVA PCBD1 PCDH7 PCK2 PCNA PCNX1 PCYT2 PDCD2 PDCD2L PDLIM1 PDP2 PEMT PERP PEX19 PEX7 PFN1 PHLDB1 PIGP PIM1 PLAC9 PLCG2 PLEK PLIN3 PLTP PLXNA1 PMM1 PPFIBP1 PPIE PPP1R14B PPP1R1B PPP3R1 PRCP PRELID3B PRELP PSMD1 PTPRF PTTG1IP RAB6B RAD21 RALB RAVER2 RBM18 RBMS2 RBMS3 RCOR3 RERE RGCC RGMB RGS19 RGS22 RIF1 RIMOC1 RIOK2 RNASE6 RND3 RNF10 RNH1 RPAIN RPL37A RPL9 RPRD2 RRAGD RSL24D1 S100A1 SCAPER SCARB2 SCRN2 SDHA SEC11A SEC23B SEC24B SEC24D SEC62 SEL1L3 SENP2 SERPINA3 SERPINE1 SETD6 SETD9 SH3BGRL3 SHMT1 SIRPA SIVA1 SKAP2 SLC15A4 SLC16A3 SLC16A7 SLC18B1 SLC25A23 SLC25A27 SLC25A38 SLC25A4 SLC29A3 SLC35G2 SLC36A1 SLC38A10 SLC38A2 SLC40A1 SLC43A3 SLC7A10 SLIT2 SMPD1 SMYD2 SNCG SNRNP27 SNRPB2 SNX10 SNX30 SPATA7 SPON2 SQOR SQSTM1 SRSF7 ST13 ST3GAL6 ST6GALNAC2 STAMBPL1 STAT6 STK24 STOX1 STX2 STXBP1 STXBP6 SUCLA2 SUCLG1 SUMF1 SUSD1 TAGLN2 TAPBPL TATDN1 TATDN3 TBC1D4 TCEA3 TCIRG1 TF THADA THNSL1 TIGAR TIGD5 TIMM21 TIMM29 TIMP2 TIMP4 TLR5 TM6SF1 TM7SF2 TMED9 TMEM135 TMEM165 TMEM45A TMEM88 TMEM98 TNFAIP6 TNS2 TOM1 TOMM20 TOMM22 TOMM7 TPD52L1 TPGS2 TRAF6 TRIM38 TRIM4 TRPT1 TRPV2 TSG101 TSHZ2 TSPAN13 TSTD1 TUSC1 UBE2E2 UPP1 VEGFA VLDLR VOPP1 VPS54 VWA8 WDR20 WDR86 WIPF1 YPEL5 YWHAH ZCCHC24 ZMAT3 ZNF17 ZNF280D ZNF395 ZNF415 ZNF664 ZNF766 ZNF770 ZNHIT3

Column: DB181229SupplementaryData2.xlsx-S_table-4-Unnamed_32; DB181229SupplementaryData2.xlsx-S_table-4A-Unnamed_30; DB181229SupplementaryData2.xlsx-S_table-4B-Unnamed_32
Caption: Supplementary Tables
Genes (506): AASS ABCC3 ABCC9 ABRACL ACADS ACER3 ACP6 ACSM5 ACSS3 ADAM9 ADAMTS9 ADIPOQ AGA AIF1L AK4 AKAP11 AKR1C2 ALCAM ALDH1A3 ALDH1L1 ALDH6A1 ALOX5AP ANAPC16 ANKRD13C ANKRD26 ANXA11 APBB1IP APIP APLP2 APMAP APOB ARF4 ARHGEF10 ARL6IP1 ARRB1 ARRDC4 ASNSD1 ATG7 ATMIN ATP5F1A ATP5PF ATP6V0B ATP6V1B2 ATP7B AUTS2 B4GALT5 BACE2 BAG4 BBLN BCAT2 BEND7 BFAR BKGD BOK BPHL BTNL9 C14orf180 C1orf52 C2 C3orf70 CALCRL CAMSAP1 CAPG CAPN7 CASQ2 CBR4 CCDC50 CCDC9B CCL13 CCN2 CCNB1IP1 CCND1 CCT8 CD33 CD68 CDC25B CDNF CDS2 CENPV CEPT1 CFAP68 CFH CHCHD10 CHEK2 CHKA CHPT1 CISD1 CITED2 CLDN23 CLEC10A CLEC4A CLIP3 CLYBL CNEP1R1 COA1 COA5 COL6A1 COL6A2 COL6A6 COMMD7 COQ5 COQ8A CORO2A COX14 CPVL CRELD2 CRIPT CRTAP CSF1R CSNK2A1 CTHRC1 CTNNAL1 CTSB CTSH CYB5A CYBA CYYR1 DAB2 DAPK1 DAPK2 DBP DCXR DDHD2 DDT DDX39A DDX59 DDX60L DHDDS DHPS DMAC2L DMRT2 DNAJC27 DOP1B DPT DPY19L2 DPY19L4 DSG2 EBF1 ECHDC2 ECHDC3 ECI2 EEF1D EEF1G EFEMP1 EFNA1 EGFLAM EIF3K EIF3L EIF3M ELP5 EPB41L4A ERCC8 ETFB EXOC7 FAM13A FAM171A1 FAM177A1 FAM184A FAM89A FAP FBXO17 FBXO28 FCER1A FCGBP FDFT1 FEZ1 FGF1 FGF12 FNBP1 FSTL1 FTH1 FUCA2 FXYD5 GAA GCSH GFPT1 GFRA2 GGCT GHITM GLCCI1 GLIPR1 GLIPR2 GM2A GNG2 GNPDA1 GPC1 GPHN GPIHBP1 GPNMB GPR180 GRB14 GRN GRPEL1 GSDMB GSTO1 HAVCR2 HCLS1 HDDC2 HDHD5 HIBCH HIGD2A HLA-DOA HLA-DPA1 HLA-DPB1 HOXA5 HOXB2 HPS3 HSD11B1 HSD17B8 HSPB7 HSPB8 HSPD1 HTATIP2 HTR2B HYI ID2 IDH3B IFFO1 IFI16 IFTAP IL15 IL20RB INF2 ING1 IRAK3 IRS2 ISCU ISOC1 ITGAM ITIH5 KIAA0930 KLHL24 LACTB LACTB2 LAPTM5 LARP6 LEP LETMD1 LHCGR LIAS LILRB2 LILRB5 LIN52 LIPA LIPT1 LONRF1 LOX LRPPRC LTC4S LYVE1 LYZ MAF MAN2B2 MANBA MAPK10 MARCHF2 MBP MCCC1 MCL1 MCM6 MCTP1 MESP1 METTL22 MFSD12 MGMT MGP MICB MIF MLX MOCS1 MPC1 MPDZ MR1 MRPL21 MRPL32 MRPL44 MRPL58 MRPS33 MRPS9 MRS2 MS4A6A MTA3 MTMR10 MTSS1 MTUS1 MYD88 MYO10 MYO5A NAAA NABP1 NAGK NDUFA10 NDUFA6 NDUFB5 NEXN NIBAN2 NIPSNAP3B NMNAT3 NOA1 NOX4 NPR3 NUDT6 NUP133 OLFML3 ORMDL3 OSBPL11 OSBPL1A OTULINL P3H2 P4HA2 PALLD PAPSS1 PARP12 PARP4 PARVA PCBD1 PCDH7 PCK2 PCNA PCNX1 PCYT2 PDCD2 PDCD2L PDLIM1 PDP2 PEMT PERP PEX19 PEX7 PFN1 PHLDB1 PIGP PIM1 PLAC9 PLCG2 PLEK PLIN3 PLTP PLXNA1 PMM1 PPFIBP1 PPIE PPP1R14B PPP1R1B PPP3R1 PRCP PRELID3B PRELP PSMD1 PTPRF PTTG1IP RAB6B RAD21 RALB RAVER2 RBM18 RBMS2 RBMS3 RCOR3 RERE RGCC RGMB RGS19 RGS22 RIF1 RIMOC1 RIOK2 RNASE6 RND3 RNF10 RNH1 RPAIN RPL37A RPL9 RPRD2 RRAGD RSL24D1 S100A1 SCAPER SCARB2 SCRN2 SDHA SEC11A SEC23B SEC24B SEC24D SEC62 SEL1L3 SENP2 SERPINA3 SERPINE1 SETD6 SETD9 SH3BGRL3 SHMT1 SIRPA SIVA1 SKAP2 SLC15A4 SLC16A3 SLC16A7 SLC18B1 SLC25A23 SLC25A27 SLC25A38 SLC25A4 SLC29A3 SLC35G2 SLC36A1 SLC38A10 SLC38A2 SLC40A1 SLC43A3 SLC7A10 SLIT2 SMPD1 SMYD2 SNCG SNRNP27 SNRPB2 SNX10 SNX30 SPATA7 SPON2 SQOR SQSTM1 SRSF7 ST13 ST3GAL6 ST6GALNAC2 STAMBPL1 STAT6 STK24 STOX1 STX2 STXBP1 STXBP6 SUCLA2 SUCLG1 SUMF1 SUSD1 TAGLN2 TAPBPL TATDN1 TATDN3 TBC1D4 TCEA3 TCIRG1 TF THADA THNSL1 TIGAR TIGD5 TIMM21 TIMM29 TIMP2 TIMP4 TLR5 TM6SF1 TM7SF2 TMED9 TMEM135 TMEM165 TMEM45A TMEM88 TMEM98 TNFAIP6 TNS2 TOM1 TOMM20 TOMM22 TOMM7 TPD52L1 TPGS2 TRAF6 TRIM38 TRIM4 TRPT1 TRPV2 TSG101 TSHZ2 TSPAN13 TSTD1 TUSC1 UBE2E2 UPP1 VEGFA VLDLR VOPP1 VPS54 VWA8 WDR20 WDR86 WIPF1 YPEL5 YWHAH ZCCHC24 ZMAT3 ZNF17 ZNF280D ZNF395 ZNF415 ZNF664 ZNF766 ZNF770 ZNHIT3

Column: DB181229SupplementaryData2.xlsx-S_table-4C-Unnamed_3
Caption: Supplementary Tables
Genes (407): ABCC3 ABCC9 ABRACL ACADS ACER3 ACP6 ACSM5 ACSS3 ADAM9 ADIPOQ AGA AIF1L AKAP11 AKR1C2 ALDH1A3 ALDH1L1 ALDH6A1 ALOX5AP ANAPC16 ANKRD13C ANKRD26 APBB1IP APIP APLP2 APOB ARF4 ARHGEF10 ARL6IP1 ARRB1 ARRDC4 ASNSD1 ATG7 ATMIN ATP5PF ATP6V0B ATP6V1B2 ATP7B AUTS2 B4GALT5 BAG4 BBLN BCAT2 BKGD BOK BPHL BTNL9 C14orf180 C1orf52 C3orf70 CAMSAP1 CAPG CAPN7 CASQ2 CBR4 CCDC50 CCDC9B CCL13 CCN2 CCND1 CCT8 CD68 CDC25B CDNF CDS2 CENPV CEPT1 CFAP68 CFH CHCHD10 CHEK2 CHKA CHPT1 CISD1 CITED2 CLDN23 CLEC10A CLEC4A CLYBL COL6A1 COL6A2 COL6A6 COMMD7 COQ5 CORO2A COX14 CPVL CRELD2 CRIPT CRTAP CSNK2A1 CTHRC1 CTNNAL1 CTSH CYB5A CYBA CYYR1 DAB2 DAPK2 DCXR DDT DDX39A DDX59 DDX60L DHDDS DHPS DMAC2L DMRT2 DNAJC27 DOP1B DPT DPY19L2 DPY19L4 EBF1 ECHDC2 ECHDC3 ECI2 EEF1G EFNA1 EGFLAM EIF3L EIF3M ERCC8 ETFB EXOC7 FAM13A FAM171A1 FAM177A1 FAM184A FAP FBXO17 FBXO28 FCER1A FCGBP FDFT1 FEZ1 FGF12 FNBP1 FTH1 FUCA2 FXYD5 GAA GCSH GFPT1 GGCT GHITM GLCCI1 GLIPR1 GLIPR2 GLS GM2A GNPDA1 GPIHBP1 GPNMB GPR180 GRB14 GRN GRPEL1 GSDMB GSTO1 HAVCR2 HDDC2 HDHD5 HIBCH HIGD2A HLA-DOA HLA-DPA1 HLA-DPB1 HOXA5 HOXB2 HSD11B1 HSD17B8 HSPB7 HSPB8 HSPD1 HTATIP2 HYI ID2 IDH3B IFFO1 IFI16 IFTAP IL15 IL20RB INF2 IRAK3 ISCU ITIH5 KIAA0930 KLHL24 KYAT3 LACTB LACTB2 LARP6 LHCGR LIAS LILRB2 LILRB5 LIN52 LIPA LIPT1 LONRF1 LOX LRPPRC LTC4S LYVE1 LYZ MANBA MAPK10 MARCHF2 MBP MCCC1 MCTP1 MESP1 METTL22 MFSD12 MGMT MGP MIF MPDZ MR1 MRPL21 MRPL32 MRPL44 MRPL58 MRPS33 MRPS9 MRS2 MS4A6A MTA3 MTMR10 MYO10 NAAA NAGK NDUFA10 NDUFA6 NDUFB5 NEXN NMNAT3 NOA1 NOX4 NPR3 NUDT6 NUP133 OLFML3 ORMDL3 OSBPL11 OSBPL1A P3H2 P4HA2 PAPSS1 PARP12 PCBD1 PCDH7 PCK2 PCNX1 PCYT2 PDCD2 PDLIM1 PDP2 PEMT PERP PEX19 PEX7 PFN1 PIGP PLAC9 PLCG2 PLIN3 PLTP PLXNA1 PMM1 PPFIBP1 PPIE PPP1R14B PPP1R1B PPP3R1 PRCP PRELP PSMD1 PTTG1IP RAB6B RAD21 RAVER2 RBM18 RBMS2 RBMS3 RERE RGCC RGMB RGS19 RGS22 RIF1 RIMOC1 RND3 RNF10 RNH1 RPAIN RPL37A RPL9 RPRD2 RRAGD RSL24D1 S100A1 SCAPER SCARB2 SCRN2 SDHA SEC11A SEC23B SEC24B SEC24D SEC62 SEL1L3 SENP2 SERPINA3 SETD6 SETD9 SH3BGRL3 SHMT1 SIRPA SIVA1 SKAP2 SLC15A4 SLC16A3 SLC16A7 SLC18B1 SLC25A27 SLC25A4 SLC29A3 SLC35G2 SLC36A1 SLC38A10 SLC38A2 SLC40A1 SLC43A3 SLC7A10 SLIT2 SMPD1 SMYD2 SNCG SNRNP27 SNRPB2 SNX10 SPATA7 SPON2 SQOR SQSTM1 ST6GALNAC2 STAMBPL1 STAT6 STX2 STXBP1 STXBP6 SUCLA2 SUCLG1 SUMF1 SUSD1 TAPBPL TATDN1 TATDN3 TCEA3 TCIRG1 TF THNSL1 TIGAR TIGD5 TIMM21 TIMM29 TIMP2 TLR5 TMEM135 TMEM165 TMEM45A TMEM88 TMEM98 TNS2 TOM1 TOMM20 TOMM22 TOMM7 TPD52L1 TPGS2 TRIM4 TRPT1 TRPV2 TSG101 TSHZ2 TSTD1 TUSC1 UBE2E2 UPP1 VEGFA VLDLR VOPP1 VWA8 WDR20 YPEL5 YWHAH ZCCHC24 ZMAT3 ZNF17 ZNF280D ZNF395 ZNF415 ZNF766 ZNF770 ZNHIT3

Column: DB181229SupplementaryData2.xlsx-S_table-8-Unnamed_15
Caption: Supplementary Tables
Genes (674): AACS AARD ABCD1 ABLIM1 ABLIM2 ACACA ACACB ACADS ACAN ACAP1 ACHE ACKR2 ACLY ACO2 ACOT2 ACOX2 ACP7 ACSF2 ACSL1 ACSL5 ACSS2 ACY1 ADAMTS4 ADAMTSL1 ADH1A ADH1B ADH1C ADIPOQ ADIPOR2 ADIRF ADORA1 ADRA2A AEBP1 AGPAT2 AIFM2 AIPL1 AKAP12 AKR1C1 AKR1C3 ALCAM ALDH1L1 ALDH3B2 ALDH4A1 ALDH5A1 ALDOC ALPL ALS2CL AMBRA1 AMY2B ANGPTL8 ANKRD9 ANTKMT ANXA3 AOC2 AOC3 AP3B2 APCDD1 APCDD1L APLF APOC1 APOE AQP11 AQP7 ARHGAP22 ARHGAP29 ARL17B ARMC2 ARMCX2 ARRB1 ARRB2 ASAH2B ASPN ATL1 ATP1A2 ATP2B1 ATP6V0E1 ATP8B1 B9D2 BCAS4 BCAT1 BHLHE40 BHMT2 BICD1 BLVRB BOK C1QTNF1 C2 C3 C5AR1 C6 C7 CAMK2N1 CAMKK1 CAPN5 CASQ2 CBX7 CC2D2B CCDC106 CCDC148 CCDC69 CCDC85B CCDC92 CCL22 CCL5 CD109 CD24 CDCA7L CDH10 CDKN2C CDO1 CDON CEBPA CENPE CEP70 CERS6 CES1 CFHR1 CHCHD10 CHI3L2 CHRM2 CIART CIDEC CITED1 CKB CKMT1B CKMT2 CLCA2 CLDN11 CLGN CLIC3 CLMN CNTFR COL11A1 COL13A1 COL5A3 COQ8A CORIN COXFA4L2 CPA4 CPNE7 CPXM2 CSNK1G2 CYB5A CYB5R2 CYB5R3 CYP4B1 DAPP1 DCBLD2 DCXR DDX39A DDX60L DENND3 DEPTOR DGAT1 DGAT2 DHCR24 DHCR7 DHRS11 DIRAS3 DLAT DMKN DNAJA4 DNAJB4 DOCK6 DPP4 DTX1 DTX2 DUSP12 DUSP4 DUSP5 DUSP6 DYNLT2B EBP ECHDC2 ECHDC3 EEF1E1 EFS EID3 ELMOD3 ELOVL4 ELOVL6 ERV3-1 ETNK2 F11R F5 FABP3 FABP4 FADS1 FADS2 FAM13C FAM24B FAR2 FASN FBLN1 FBXL15 FBXO4 FCN1 FCRLA FDPS FEN1 FFAR4 FGF13 FGF2 FGF5 FGR FIBIN FITM2 FKBP7 FLVCR1 FLVCR2 FN3K FRMD8 FURIN FXYD1 FYB1 FZD6 FZD8 G0S2 GAB3 GALNT3 GALNT6 GAS2L2 GAS2L3 GFRA1 GGH GIPR GLDN GLUD2 GLUL GLYCTK GM2A GMPR GOPC GPAT2 GPBAR1 GPC3 GPD1 GPER1 GPR132 GPR146 GPR153 GPX4 GRIA3 GRK3 GYG2 H2BC18 H2BC5 HADH HAPLN3 HAVCR2 HCAR1 HES6 HGF HILPDA HINT2 HK2 HMGA1 HMGA2 HMGB2 HMGCL HMGCR HOXB6 HOXB8 HOXD4 HS3ST3A1 HSPA12A HSPA1B HTR2A HTT HYI ICA1 ICAM2 ID4 IER2 IFI44 IGFBP2 IKZF2 IL13RA2 IL17RE IL33R INAFM1 INSIG1 INTS6L IQSEC2 IRF2BPL ISOC2 ITGA2 ITGA3 ITGA4 ITGA7 ITGB2 ITIH1 ITPKB IZUMO4 JADE2 JAK2 KANK1 KCNAB1 KCNB1 KCNK2 KCNK3 KCNMA1 KCTD16 KIAA0040 KIAA0930 KIAA1958 KLB KLHDC1 KLHDC7A KLHDC8B KRABD1 KRT14 KRT34 KRT79 KRTAP1-5 KRTAP2-3 LAIR1 LAMB3 LBHD1 LDHD LETM1 LGALS12 LIPE LIPG LOXL3 LPCAT3 LPIN1 LRRC24 LRRN4CL LSM5 LSS LTBP1 MACROH2A2 MADD MAFB MALL MAOB MAP1LC3C MAP2K6 MAP3K7CL MAPK8IP2 MARCO MASP1 MCAM MCM5 MCM9 ME1 MECOM MEGF9 MGAT3 MID1IP1 MITD1 MKNK2 MKRN2OS MKX MLIP MLST8 MLXIPL MMP15 MMP3 MOCS1 MOSPD1 MT1E MT2A MTARC2 MTHFD2 MVB12A MVD MYH11 MYLIP MYORG MYZAP NABP1 NANOG NAP1L1 NAP1L3 NAPRT NBL1 NCEH1 NDNF NFE2L3 NHSL3 NIBAN1 NKD2 NMB NMUR1 NOD1 NPB NPR1 NQO2 NR1D2 NR1H3 NRBP1 NSDHL NT5C3A NUCB2 NUDCD1 NUDT7 OBSL1 OLFM2 OPLAH ORM1 OSBPL11 OSTC OXTR P2RX6 P3H2 P4HA2 P4HA3 PAMR1 PANK1 PAPPA2 PARP11 PATJ PC PCBD1 PCDH10 PCDHB5 PCDHB9 PCDHGA4 PCDHGB5 PCDHGB7 PCK1 PCSK1 PCSK9 PCYT2 PDE1A PDE1C PDE3B PDE4C PDE8B PDK3 PECR PEG10 PENK PFKFB1 PFKFB3 PHLDA3 PHYHD1 PIBF1 PICK1 PIM3 PKD1L2 PKD2L1 PKP2 PLAAT5 PLAT PLCB4 PLCD4 PLEK2 PLEKHA2 PLIN2 PLIN4 PLPP5 PMAIP1 PNMA2 PNPLA2 PNPLA3 PODN PODXL POLL POLR3H POMK PPARG PPIF PPP1R12B PPP1R1A PPP1R1B PPTC7 PRIMPOL PRKCD PRL PRODH PROK1 PRR7 PRRT4 PRRX2 PRSS50 PSMC3IP PTGFR PTN PTPRJ PUS7L PWWP2B PYGM QPRT RAB4B RAC2 RAMP2 RASA2 RASD1 RASIP1 RASL10B RASSF4 RBKS RBM38 RCOR2 RDH5 REEP2 RELN RETSAT RFC3 RGCC RGMA RGS11 RGS4 RHBDD2 RHOF RILP RMI1 RNF144B RNF157 RNF212 RNF32 ROS1 RPL22L1 RPP25 RTN4RL1 S1PR1 SAA1 SAA2 SAP30 SAT1 SCAMP5 SCARA3 SCD SCGN SCRG1 SEC14L2 SELENBP1 SEMA3G SEMA7A SERP1 SERPINF1 SEZ6L2 SFRP4 SHBG SHISA4 SHMT1 SIX2 SKA1 SLC25A1 SLC25A10 SLC25A18 SLC25A34 SLC25A45 SLC27A1 SLC27A3 SLC29A1 SLC29A2 SLC29A4 SLC2A4 SLC2A5 SLC2A6 SLC35F2 SLC40A1 SLC4A11 SLC5A6 SLC66A1 SLC66A2 SLC67A2 SLC6A8 SLC7A6 SLC7A6OS SMO SORBS1 SORCS2 SPARCL1 SPON2 SPRN SPRY4 SREBF1 STAR STARD10 STAT5A STBD1 STON1-GTF2A1L STX11 STXBP6 SULT1A1 SUOX SUSD2 SV2A SYN2 SYNGR1 SYPL2 TAF1D TALDO1 TCEANC TCF21 TCN2 TDRD7 TECR TF TFPI TGFB2 THAP2 THEM6 THEMIS2 THRA THRSP THSD4 TIAM2 TIFA TIMP4 TM7SF2 TMC6 TMCO4 TMEM164 TMEM171 TMEM231 TMEM268 TMEM53 TMEM87B TMOD2 TPK1 TRARG1 TREX1 TRIM39 TRIM61 TRO TRPC1 TSACC TSEN54 TSKU TSPAN15 TSPAN2 TST TUBB3 TVP23A TWF2 TYRO3 TYW1B UACA UBALD2 UCP2 UFSP1 ULBP2 UNC5B UQCC3 USP18 UTP4 VEPH1 VKORC1L1 WNK4 WNT5B XPNPEP2 YBX2 ZBED3 ZBTB42 ZC3H12A ZCCHC7 ZDHHC14 ZDHHC18 ZNF180 ZNF26 ZNF345 ZNF385A ZNF385B ZNF404 ZNF416 ZNF425 ZNF461 ZNF48 ZNF484 ZNF583 ZNF589 ZNF597 ZNF606 ZNF672 ZNF691 ZNF749 ZNF764 ZNF850

Column: db181229.nxml--Symbol
Caption: in AAGMEx and METSIM cohorts. The top 10 Matsuda index–correlated cis-eGenes are shown in **Table 2**  Top 10 ranked Matsuda insulin sensitivity–correlated cis-eGenes in adipose tissue from African American (AAGMEx cohort) and European ancestry (METSIM) individualsMatsuda insulin sensitivity indexρECHDC3MIFCENPVDDTAPOBORMDL3GLIPR1ACSS3ITIH5DMRT2
Genes (19): AASS ACADM AIF1 ALDH6A1 AZGP1 C1QB CD14 CD163 ETFA FOLR2 GLB1 GPD1L MS4A6A NAALAD2 PPP1R16A RNASE6 SHTN1 TM7SF2 UCHL1

Column: db181229.nxml--Gene_symbol
Genes (10): ACSS3 APOB CENPV DDT DMRT2 ECHDC3 GLIPR1 ITIH5 MIF ORMDL3
